Paper: PMC4849063
Gene lists read by software from the paper's tables and supplementary files (Rummagene). Names were converted to human gene symbols, whatever the organism studied; row order is not kept.

Column: ijms-17-00614.nxml--Gene
Caption: technical replicates with SEM as the error bars. The primers used are listed in **Table 1**  List of primers used for qRT-PCR experimentsEHMT1SUV39H1SUV39H2EEDMYST1MYST2MYST3MYST4MYST5CREBBPEP300HDAC1HDAC2HDAC3HDAC8HDAC11EHMT2EZH1EZH2OCT4PAX6OLIG2NKX2.2MBPGAPDH
Genes (24): EHMT2 HDAC8 PAX6 EHMT1 SUV39H2 EZH2 OLIG2 EED HDAC1 CREBBP KAT6B GAPDH EP300 POU5F1 HDAC2 KAT6A MBP NKX2-2 SUV39H1 EZH1 KAT8 HDAC3 HDAC11 KAT7
